Gene lists read by software from the paper's tables and supplementary files (Rummagene). Names were converted to human gene symbols, whatever the organism studied; row order is not kept.

Genes (6): FFAR3, SLC9A1, FFAR2, SLC5A8, SLC16A3, MCTS1
Column: OMCL2022-8128028.nxml--Gene
Caption: the internal control. The PCR primers used in the quantitative assays are listed in **Table 1**  Primers used for real-time PCRSV40ThTERTGPR41GPR43MCT-1MCT-4NHE-1SLC5A8β-Actin

Paper: PMC8975702
